Paper: PMC8321697 (part 3 of 3)
Gene lists read by software from the paper's tables and supplementary files (Rummagene). Names were converted to human gene symbols, whatever the organism studied; row order is not kept.

Column: mmc3.xlsx-cytokine-regulated_genes-Unnamed_13
Genes (900): ABCA10 ABCA5 ABCA6 ABCA9 ABCB5 ABCG1 ABCG2 ABHD10 ABLIM2 ABLIM3 ACAP3 ACP6 ACSM2A ACSM2B ACSM3 ADA2 ADAM11 ADAM22 ADAM32 ADAMTS14 ADAMTS16 ADAMTS18 ADCY5 ADM5 ADPRHL1 ADRA2A ADRA2C ADSS1 AFMID AGT AHNAK2 AHRR AICDA AIFM3 AIRIM AK5 AK9 AKAP6 AKR1B10 AKR1C1 AKR1C2 AKR7L ALDH1A1 ALDH1A3 ALDH1L1 ALX3 AMIGO1 AMPD3 ANGPTL8 ANKDD1A ANKRD16 ANKRD18B ANKRD23 ANKRD24 ANKRD31 ANKRD33 ANKRD6 ANKRD7 ANKS4B ANXA13 AP3B2 APC2 APOE AQP4 AQP9 ARB2A ARHGEF10L ARHGEF3 ARRB1 ARRDC4 ARSI ARVCF ASB14 ASB2 ASGR1 ASPNAT ATP13A4 ATP23 ATP2A1 ATP2B4 ATP6V0D2 ATP6V1H ATP8B4 ATPSCKMT AXDND1 B3GAT1 BAALC BACH2 BARX2 BCL2A1 BCO2 BDH1 BFSP1 BHLHE41 BNIPL BORCS5 BRINP2 BRSK2 BSN BTBD8 C19orf67 C19orf81 C1orf162 C2orf15 C2orf76 C3orf18 C3orf49 C7orf57 C8G CACNA1D CACNA1H CACNA2D3 CADM3 CADPS CALB1 CALR3 CAMK2A CAMK2B CAMKK1 CARMIL3 CBX7 CC2D2B CCDC102B CCDC121 CCDC126 CCDC13 CCDC148 CCDC154 CCDC169 CCDC171 CCDC40 CCDC60 CCDC62 CCDC81 CCDC88B CCL20 CCNI2 CCR6 CCR9 CD209 CD226 CD27 CD5 CD72 CD96 CDH23 CDHR5 CDK15 CDKL3 CDKL4 CDNF CDON CEBPA CECR2 CELF4 CELF6 CEMP1 CEND1 CENPP CEP152 CEP19 CERK CERS1 CFAP126 CFAP43 CFAP47 CFAP53 CFAP65 CFAP69 CFAP70 CHRD CHRNB4 CHRNG CHST6 CILP CIMAP3 CLGN CLIC2 CLN8 CMBL CMTM4 CNNM1 CNTN3 COL1A2 COL3A1 COLEC11 COQ8A CP CPEB1 CRACD CREB3L4 CREG2 CRMP1 CRYAB CRYGS CSDC2 CSF2 CSRNP3 CST2 CTTNBP2 CTXND1 CUTC CYP1A1 CYP2E1 CYP2U1 CYP39A1 CYP3A4 CYP3A5 CYRIA CYTH4 DAB1 DACH1 DBP DEMA1 DENND2C DGAT2 DGCR6 DHFR2 DHRS9 DIRAS1 DKK1 DNAAF1 DNAI1 DNAI7 DNAJC12 DNMT3L DRC10 DRC4 DRICH1 DSCAML1 DSTYK DTX1 DUSP10 DUSP6 DYNC1I1 DYNLT2 DYNLT4 EEIG1 EFCAB12 EFCAB6 EFHC2 EFR3B EGR2 EGR3 EID2B ELMOD1 ELN ELOVL4 EML5 EMX1 EMX2 ENAM ENDOV ENKUR ENOX1 ENPP3 ENPP5 EPB41L4B EPHA3 EPN3 EPOR ESPN EVC EXTL1 FAHD2B FAM107A FAM107B FAM117A FAM131C FAM13C FAM171A1 FAM171A2 FAM174A FAM184B FAM209B FAM220A FAM222A FAM227A FAM229B FAM43A FAM78A FAM81B FANK1 FAXC FBXL20 FBXL22 FEZ1 FGA FHL1 FILIP1 FMO5 FN3K FOXD4 FOXP2 FRAT1 FRZB FSTL4 FTH1 FTL FUT2 FUT9 FXYD2 G0S2 GALNT11 GALNT15 GALNT9 GCAT GCLC GCNT3 GDA GDF9 GDPD1 GDPD3 GEM GET1 GIPR GJB1 GJB5 GLS2 GLYAT GLYATL1 GNAZ GNB1L GNG2 GNG7 GOT1 GP1BA GPATCH11 GPC1 GPCPD1 GPD1 GPER1 GPR157 GPRASP2 GRIA4 GRID1 GRIK2 GRIN2A GRK4 GRK5 GRM6 GSR GSTA1 GSTA2 GUCA1B GUCY1A2 HABP4 HAGHL HAVCR2 HDAC5 HECW1 HECW2 HES2 HEY1 HGH1 HIP1 HLF HMCN2 HNF4A HNRNPH2 HP HS1BP3 HS3ST4 HS3ST5 HS6ST1 HSF4 ICOSLG IFITM10 IFT172 IFT27 IGFBP3 IGIP IKZF3 IL13RA2 IL17RD IL1A IL1B IL34 ILDR2 INHBE INSR INSYN1 IP6K3 IQSEC1 IRAG2 ISCU ISM1 ITGB7 ITIH2 ITIH5 JAG2 JAKMIP3 JAM2 KATNAL2 KAZALD1 KCNAB2 KCNB1 KCNE2 KCNJ11 KCNJ12 KCNJ13 KCNJ14 KCNJ3 KCNK2 KCNMB2 KCNMB4 KCNN2 KCNV1 KCP KCTD7 KHDRBS3 KIZ KLB KLF15 KLHDC8B KLHL14 KLHL24 KLHL4 KLLN KLRF1 KLRG1 KLRG2 KMT5C KNDC1 KRABD2 KRT222 KRTAP2-3 KSR2 LAD1 LAGE3 LASP1NB LAT LBP LBX2 LCA5L LCN12 LCN2 LCP1 LDHC LDHD LEMD1 LGI3 LHFPL3 LIAS LILRB3 LIN7B LNP1 LONRF1 LONRF2 LRGUK LRRC20 LRRC73 LRRIQ1 LSMEM1 LTB LY96 LYG2 LYRM7 MAEL MAOA MAP1A MAP1LC3C MAPRE3 MARCHF1 MARCHF3 MARCHF8 MASP1 MC4R MCEE MCF2L MEI4 MESP1 MEX3B MFAP3L MFSD2A MGAM MGARP MGAT3 MGP MISO1 MLANA MLF1 MLXIPL MMP28 MORN4 MOSPD1 MPO MPP7 MPV17L MROH2A MSR1 MTERF2 MTHFR MTURN MYCBPAP MYCL MYL5 MYLK3 MYO1F MYOM2 MYRFL NADK2 NALCN NAP1L2 NAP1L3 NAPSA NBPF3 NBPF9 NCAM1 NDP NDRG2 NECAB3 NEK10 NFATC4 NKIRAS1 NOS1 NOXA1 NPAP1 NPAS1 NPBWR1 NPR1 NPTXR NR1I3 NRN1L NT5DC2 NT5M ODAD1 ODC1 OGDHL OGN OLFML2B ONECUT2 OR4F15 OSBP2 OSR1 OTUD1 OTUD3 OVGP1 P2RX6 PABPC5 PADI3 PAH PAIP2B PALM2AKAP2 PALM3 PANK1 PAQR6 PARP16 PCDHA10 PCDHA11 PCDHA13 PCDHA2 PCDHA3 PCDHA6 PCDHB11 PCSK4 PDE1A PDE1B PDE2A PDE3B PDE4C PDE7A PDK3 PDZK1 PEG3 PELI3 PFKFB2 PGBD4 PGPEP1 PHF24 PHF7 PHLDB3 PHOX2A PHYHIPL PIANP PIK3C2B PIK3IP1 PIP5K1B PIPOX PJVK PKD1L2 PKIA PLA2G12A PLA2G4B PLAAT5 PLCD4 PLCL2 PLD6 PLIN2 PLIN4 PLLP PLS1 PLXNA4 PNCK PNPLA7 POSTN PPARGC1B PPFIBP2 PPM1H PPP1R1A PPP1R36 PRADC1 PRDM12 PRELID3A PREX1 PRKCB PRKG2 PRR36 PRXL2A PSD2 PSG1 PSG11 PSG2 PSG3 PSG6 PSG7 PSG8 PTCH1 PTHLH PTP4A3 PTPN22 PVRIG PWWP3B RAB11FIP4 RAB30 RAB37 RAB39B RAB3IL1 RAB40B RAB44 RAB6B RAI2 RASAL1 RASGRP1 RBM44 RDH10 RDH16 RENBP REPS2 RERG RETREG1 RFESD RGN RGS11 RGS9 RGS9BP RHBDL1 RHOBTB1 RHOV RNF125 RNF128 RNF150 RNF39 ROR1 RORC RP1L1 RPP25 RPS6KL1 RRAGD RRAS2 RSPH1 RTL9 RUNDC3A RXFP3 RYR2 S1PR1 SAC3D1 SAMD13 SAMD5 SAT2 SAXO4 SCAI SCAMP5 SCART1 SCG2 SCN8A SCNN1D SEC14L6 SELENOP SEMA3E SEMA6B SEMA6C SEMA6D SERPINB2 SERPINB3 SERPINB4 SERPINB7 SESN3 SGK2 SH3BGR SH3BP5 SH3TC2 SHC2 SHC4 SHISA3 SIRT4 SLAMF8 SLC10A2 SLC16A10 SLC16A14 SLC16A6 SLC16A9 SLC17A2 SLC23A2 SLC24A3 SLC25A16 SLC25A19 SLC25A27 SLC25A33 SLC25A42 SLC2A4 SLC30A2 SLC34A1 SLC35G1 SLC36A2 SLC43A2 SLC44A5 SLC46A3 SLC47A1 SLC47A2 SLC4A4 SLC5A9 SLC6A15 SLC6A17 SLC6A20 SLC7A2 SLC9A2 SLC9A5 SLITRK1 SMCO3 SMIM2 SMIM31 SMKR1 SMN1 SMTNL2 SNX30 SNX8 SORBS2 SORL1 SOX6 SOX8 SP7 SPAG8 SPATA12 SPDYE6 SPEF1 SPINK5 SPIRE2 SPMAP1 SPTB SPX SRGAP3 SRPK3 ST3GAL5 STAB2 STAC3 STOX2 STPG3 STRBP STXBP5L SULT1C3 SULT4A1 SV2B SYCP3 SYPL2 TACC2 TAF7L TAFA1 TARS3 TAS2R3 TAS2R4 TCEA2 TCHH TEKT4 TEX22 TFEC TGFBR3L TGM4 THNSL1 THSD7A TIGD1 TIGIT TJP3 TLE6 TMCC2 TMEM117 TMEM132E TMEM170B TMEM225B TMEM253 TMEM35A TMEM37 TMEM38A TMEM63C TMEM70 TMEM72 TMEM86A TMEM8B TMPRSS11A TMPRSS9 TMT1A TMT1B TNF TNFRSF17 TNFRSF9 TNFSF4 TNNC1 TNNI1 TNR TP53TG3D TP53TG5 TPPP TPRN TRIM16 TRIM45 TRIM67 TRIM9 TRPC6 TSNARE1 TSPAN10 TSPAN11 TTC39A TTLL13 TTLL9 TUB TUBAL3 TUBB2B TUBB4A UGT1A1 UGT1A3 UGT1A4 UGT1A5 UGT1A6 UGT1A7 UGT1A9 UGT2A3 UGT2B10 UNC13A UNC13D UPP1 VASH1 VNN1 VPS37D VSTM2L VSTM4 VWCE WBP2NL WDR83 WDR88 WDR97 WNT9A XKR9 YBX2 YPEL1 ZBBX ZBED8 ZBTB32 ZBTB7C ZDHHC11 ZFP2 ZFP69B ZMIZ1 ZNF10 ZNF165 ZNF214 ZNF219 ZNF251 ZNF285 ZNF345 ZNF385B ZNF415 ZNF433 ZNF440 ZNF441 ZNF474 ZNF483 ZNF487 ZNF491 ZNF540 ZNF556 ZNF560 ZNF568 ZNF573 ZNF589 ZNF596 ZNF667 ZNF684 ZNF688 ZNF692 ZNF750 ZNF763 ZNF771 ZNF80 ZNF835 ZNF844 ZNF850 ZP3 ZSCAN18 ZSCAN31 ZSWIM5

Column: mmc3.xlsx-cytokine-regulated_genes-Unnamed_14
Genes (1465): ABCC6 ABCD1 ABHD17A ABRAXAS1 ACE2 ACKR3 ACKR4 ACOT7 ACOX2 ACP2 ACSL5 ACSM1 ACSM5 ACTBL2 ACTN1 ACVRL1 ACY3 ADAM19 ADAMTS1 ADAMTS6 ADAMTSL1 ADAMTSL3 ADAMTSL4 ADAR ADCY4 ADCY7 ADD2 ADGRB3 ADGRF3 ADGRF4 ADGRG6 ADH5 ADM ADPRH ADPRS AEBP1 AFAP1L1 AGBL2 AGMO AGR2 AGRN AGTR1 AIDA AIM2 AKAP5 AKAP7 ALCAM ALDH1L2 ALK ALPK2 AMOTL2 AMPH AMTN ANGPT1 ANGPTL1 ANGPTL2 ANGPTL4 ANGPTL6 ANKFY1 ANKIB1 ANKRD1 ANKRD34B ANKRD35 ANKRD45 ANKRD53 ANO4 ANO5 ANTXR1 ANXA10 ANXA3 AOC1 APBA1 APBB2 APLP1 APOBEC3B APOBEC3C APOBEC3D APOBEC3F APOBEC3G APOL1 APOL2 APOL3 APOL4 APOL6 ARAP2 ARHGAP11B ARHGAP20 ARHGAP23 ARHGAP26 ARHGEF19 ARHGEF38 ARHGEF40 ARHGEF6 ARID5A ARK2C ARL14 ARL14EPL ARL5B ARL6IP6 ARL9 ARPP21 ARRDC3 ASAH2 ASAH2B ASF1B ASPHD2 ASPM ATF3 ATF5 ATP10A ATP6V0A4 ATP8A1 ATP8B2 ATXN1L AXL AZI2 B2M B3GALNT1 B3GALT4 B3GALT5 B3GNT2 B3GNT3 B3GNT7 B3GNT8 B4GALT5 BAG1 BAHCC1 BAK1 BARD1 BATF2 BATF3 BAZ1A BCL2L13 BCL2L14 BCL3 BCO1 BDNF BEST3 BGN BHLHE40 BHMT BLNK BLOC1S3 BLTP3A BLZF1 BMAL2 BMP4 BMPR2 BORA BRCA2 BRIP1 BST1 BST2 BTC BTG1 BTG3 BTN3A1 BTN3A3 BTNL9 BUB1 C17orf67 C17orf78 C1QL2 C1QTNF1 C1R C1S C1orf116 C1orf21 C1orf226 C2 C21orf91 C2CD4A C2orf66 C3AR1 C4orf33 C6orf118 C6orf15 C6orf62 CA13 CABP1 CACNA1I CACNA2D1 CACNG8 CADM1 CADPS2 CALCOCO2 CALD1 CALHM2 CALHM5 CALHM6 CAMK2D CAMK4 CAPN3 CARD11 CARD16 CARD6 CARD8 CASP1 CASP10 CASP4 CASP7 CASZ1 CATSPER1 CATSPERG CAVIN2 CBLC CBR3 CCDC117 CCDC120 CCDC184 CCDC200 CCDC80 CCL2 CCL28 CCL5 CCN2 CCN4 CCNA1 CCND3 CCNYL1 CCR1 CCSER1 CD274 CD34 CD38 CD40 CD47 CD5L CD68 CD69 CD74 CD9 CDA CDH1 CDH11 CDH13 CDH3 CDH4 CDHR1 CDK17 CDK18 CDKN2A CDKN2D CDO1 CDSN CEACAM1 CEACAM19 CEACAM6 CEBPD CERCAM CERS6 CES4A CETP CFB CFH CGAS CGN CH25H CHAF1B CHD8 CHI3L1 CHN1 CHN2 CHODL CHRNA1 CHRNA5 CHRNB1 CHRNB2 CHSY3 CIB2 CIITA CIMAP1B CLDN11 CLDN14 CLDN23 CLDN7 CLEC2B CLEC7A CLIC5 CLIC6 CLIP3 CLSPN CLTRN CMPK2 CMTR1 CMYA5 CNGA1 CNKSR1 CNP CNRIP1 CNTN1 COCH COL11A1 COL12A1 COL14A1 COL17A1 COL1A1 COL25A1 COL6A3 COL7A1 COL8A1 COMP CORO1A CORO2A COX7A1 COXFA4L3 CPA4 CPED1 CPNE4 CPT1C CPVL CPXM1 CPXM2 CR1L CR2 CRYBB2 CSF1 CSGALNACT1 CSMD2 CSPG5 CSRNP1 CST6 CTF1 CTHRC1 CTNNBL1 CTSE CTSO CTSS CWF19L1 CX3CL1 CXCL10 CXCL11 CXCL12 CXCL14 CXCL16 CXCL9 CYB5R2 CYGB CYP24A1 CYP27C1 CYP2B6 CYP2J2 CYP4B1 CYP4F11 CYTIP CYTL1 DAB2IP DACT1 DAPP1 DBF4B DCAF12L2 DCBLD1 DCC DCP1A DDI2 DDO DDX60 DDX60L DEDD DENND2D DENND3 DENND5A DGKB DHX58 DIO2 DKK3 DLGAP1 DLL1 DNAJA1 DNAJC5B DNAJC6 DNER DNPEP DOC2B DOCK10 DOCK2 DPEP1 DSG2 DSP DTX3L DUSP1 DYNLT1 EBF3 EBF4 ECM1 EDN1 EDN2 EDNRA EDNRB EFEMP1 EFNB3 EFR3A EGF EGFLAM EHD4 EIF2AK2 ELAVL2 ELF1 ELF3 ELMO1 ELOVL3 ELOVL7 EMB EMILIN2 EMP1 EMP2 EMP3 ENG ENTPD6 ENTREP1 EPB41L2 EPB41L3 EPGN EPHA1 EPHA7 EPHB2 EPHX4 EPOP EPPK1 EPSTI1 ERAP1 ERAP2 EREG ERICH3 ERLN ERVMER34-1 ESRP1 ETNK1 ETS2 ETV7 EXOC3L4 EXT1 F3 F8A1 FABP3 FAM111A FAM111B FAM120C FAM124A FAM135A FAM53A FANCB FAP FAR2 FBLN2 FBLN5 FBXL7 FBXO6 FBXO7 FCAMR FCGBP FCGR2A FER1L6 FERMT1 FES FGF1 FGF11 FGF13 FGF18 FGF20 FGFR2 FHL3 FKBP11 FKBP1A FKBP1B FLRT3 FLT3LG FMR1 FNDC11 FNTB FOLH1 FOLR1 FOSB FOXC2 FOXL1 FOXL2NB FOXM1 FRAS1 FRMD3 FRMD4B FRMPD4 FST FSTL1 FSTL3 FUS FUT4 FXYD3 FXYD5 FXYD6 FYB1 FYTTD1 FZD5 GAB3 GABBR2 GABRE GADD45B GAL GAL3ST4 GALNT3 GALNT6 GANC GAR1 GARIN1A GAS7 GATA3 GATM GBA3 GBP1 GBP3 GBP4 GBP5 GBP6 GBP7 GBX2 GCH1 GCNT2 GDF6 GDNF GFRA1 GFRA2 GIMAP2 GIPC2 GJA1 GJA3 GJA4 GLB1L2 GLI3 GLIPR1 GLIPR2 GLRX GMPR GNB4 GNG11 GNG5 GPC3 GPM6A GPNMB GPR132 GPR135 GPR15 GPR161 GPR180 GPR21 GPR37 GPR39 GPRC5A GPRIN2 GPX7 GRAMD1B GREM1 GRHL2 GRID2IP GRIK5 GRM8 GSDMD GTPBP1 GTPBP2 GTSE1 H1-1 H1-5 H2AC11 H2AC14 H2AC16 H2AC17 H2AC20 H2AC21 H2AC4 H2AC7 H2BC11 H2BC13 H2BC14 H2BC17 H2BC18 H2BC21 H2BC26 H2BC3 H2BC9 H3C10 H3C11 H3C12 H3C2 H3C3 H3C4 H3C7 H3C8 H4C12 H4C13 H4C9 HACD4 HAPLN3 HAS3 HDX HEG1 HELZ2 HEPH HEPHL1 HERC5 HERC6 HES4 HES7 HEXD HGF HILPDA HIRA HIVEP1 HK2 HLA-B HLA-C HLA-DOB HLA-E HLA-F HLA-G HLX HM13 HMGA1 HNF4G HOXC5 HOXD10 HOXD11 HOXD3 HPD HPSE HR HRCT1 HRH1 HSH2D HSPA5 ICAM2 ID1 ID3 ID4 IDO1 IER2 IFI16 IFI27 IFI30 IFI35 IFI44 IFI44L IFI6 IFIH1 IFIT1 IFIT1B IFIT2 IFIT3 IFIT5 IFITM1 IFITM2 IFITM3 IFNLR1 IGFBP2 IGFBP4 IGFBP5 IGFL2 IGFLR1 IKBKE IKZF1 IKZF2 IL10RA IL11 IL12A IL12RB1 IL15 IL15RA IL16 IL17RE IL18BP IL18R1 IL18RAP IL1R2 IL1RAP IL1RN IL22RA1 IL23A IL31RA IL33 IL33R IL4I1 IL6 IL7 IL7R INAVA INHBA INKA1 INPP1 INPP4B INTS12 INTS6L IPCEF1 IQGAP2 IRF1 IRF2 IRF2BPL IRF4 IRF6 IRF7 IRF9 IRX1 IRX2 ISG15 ISG20 ITGB6 ITIH4 ITM2A ITM2C ITPRIP ITPRIPL1 JADE2 JAK2 JDP2 JPH2 JUNB KBTBD8 KCNE1 KCNH7 KCNIP4 KCNK6 KCNK9 KCNQ5 KCNS1 KCNT2 KCTD15 KCTD19 KIAA0040 KIAA1755 KIF18B KIRREL3 KIT KITLG KL KLF14 KLF4 KLF5 KLF7 KLHDC7B KLK10 KLK6 KLK7 KMO KRT17 KRT18 KRT6A KRT7 KRT8 KYNU L1CAM L3HYPDH LAMA1 LAMC2 LAMP3 LAP3 LAYN LDLR LDLRAD4 LDOC1 LEPROT LGALS3BP LGALS9 LGMN LHFPL1 LIFR LIMD2 LIPC LIPG LMO2 LMO7 LPCAT2 LRATD1 LRCH2 LRIG3 LRP1B LRP2 LRRC28 LRRC3 LRRN1 LRRN4 LSR LTBP1 LTBP2 LY6E LY75 LYPD1 LYPD5 LYPD6 LYSMD2 MAK MALL MALT1 MAML2 MAP2 MAP2K6 MAPK4 MARCHF4 MARCKSL1 MASTL MAX MBOAT1 MCL1 MCTP1 MCUB MDFI MDK MED25 MELK MFAP2 MFSD12 MIA2 MICB MID1 MIDEAS MIER1 MILR1 MISP MKI67 MKNK1 MKX MLKL MMP13 MMP2 MMP9 MOB3C MOCOS MOV10 MR1 MRGPRX2 MSLN MST1R MSX1 MT1E MT1M MT2A MTMR11 MUC1 MUC13 MUC15 MVB12B MX1 MX2 MXRA5 MYBL2 MYCBP2 MYD88 MYEOV MYH14 MYRIP N4BP1 NACAD NAMPT NAPA NAV3 NCALD NCAPG2 NCF2 NCMAP NCOA7 NDST3 NDUFA9 NEBL NECTIN2 NEGR1 NETO1 NEURL3 NFE2L3 NFIX NHLRC4 NID1 NIPAL1 NKAIN4 NKD1 NKX3-1 NLGN2 NLGN4X NLGN4Y NLRC5 NLRP3 NMI NNMT NOCT NOD1 NOD2 NOMO2 NOX1 NPC1L1 NPNT NPR3 NR1D1 NREP NRK NRN1 NRSN2 NT5C2 NT5C3A NT5E NTF3 NTM NTN1 NTN4 NTNG2 NUB1 NUDCD1 NUGGC NUP160 NUPR1 NWD1 NXT2 OAS1 OAS2 OAS3 OASL OCLN OGFR OLFML2A OLFML3 OPTN OR1N1 OR52N4 ORC1 OSBPL10 OSMR OSR2 OTUD4 OVOL1 P2RY6 PABIR3 PADI2 PAK3 PANX1 PAOX PARP10 PARP12 PARP14 PARP3 PARP4 PARP8 PARP9 PATL1 PATL2 PAX5 PCDH10 PCDH17 PCDH18 PCDH7 PCDH9 PCDHAC2 PCDHB14 PCDHB15 PCGF5 PCLAF PCLO PCSK9 PDCD1 PDCD1LG2 PDE10A PDE3A PDE4A PDE4B PDGFRL PDLIM1 PDZD2 PEA15 PEAR1 PERM1 PFKFB4 PGAP1 PGCKA1 PHACTR1 PHACTR4 PHF11 PHLDA2 PI4K2B PID1 PIGR PIK3AP1 PKDCC PLA1A PLAAT2 PLAAT4 PLAGL1 PLAUR PLB1 PLCH1 PLEK2 PLEKHA4 PLEKHF1 PLEKHG2 PLEKHG7 PLEKHN1 PLPPR4 PLSCR1 PLSCR2 PLSCR4 PLXNC1 PMAIP1 PMEPA1 PML PNMA2 PNOC PNPT1 PODXL POF1B POGLUT3 POLA2 POPDC1 POPDC2 POU2F3 POU3F2 PPM1J PPM1K PPP2R2A PPP2R2B PRDM16 PRDM8 PRKCD PRKCQ PRKD2 PRLR PROB1 PROCR PROK2 PROM2 PROX1 PRPS2 PRR15 PRR16 PRRG4 PRRT2 PRSS21 PRSS23 PRSS3 PRTFDC1 PSMA2 PSMA4 PSMB10 PSMB8 PSMB9 PSME2 PSMF1 PSORS1C1 PSORS1C2 PTGER3 PTGER4 PTGFR PTGIR PTGS1 PTGS2 PTH1R PTH2R PTK7 PTN PTPRB PXT1 PYCARD RAB15 RAB19 RAB20 RAB25 RAB27B RAB39A RAB42 RAB43 RAB8B RAB9B RABAC1 RAD51AP1 RAD54L RAD9A RARRES1 RASGRF1 RASGRP3 RASSF10 RASSF2 RASSF5 RBM11 RBM43 RBM7 RBMS2 RCAN1 RCN3 REC8 RELL1 RET RFX5 RGMB RGS19 RGS22 RHBDF2 RHBDL2 RHOJ RICTOR RIGI RILP RIMS1 RIPK3 RIPOR2 RLN2 RMI1 RMI2 RNF114 RNF122 RNF19B RNF213 RNF24 RNF43 RORB RP2 RRBP1 RRM2 RSAD2 RSPO3 RTKN2 RTN1 RTP4 RUBCN RUFY4 RUNX1 RUSC1 S100A11 S100A5 S1PR2 S1PR3 SACK1B SACK1F SALL1 SAMD11 SAMD9 SAMD9L SAMHD1 SAP130 SCARA3 SCARB2 SCG3 SCIN SCLT1 SCN3A SCN5A SCN9A SDK2 SDS SEC16B SEC24D SECISBP2L SECTM1 SELL SEMA3C SEMA3D SEMA3F SEMA4A SEMA4B SEMA7A SEPTIN4 SEPTIN6 SERPINA3 SERPINA5 SERPINB1 SERPINB9 SERPINE1 SERPING1 SERTAD1 SERTAD4 SERTM2 SF3B4 SFMBT2 SFN SFRP1 SGCG SGIP1 SGK1 SH3BP1 SH3KBP1 SHANK3 SHC1 SHFL SIAH2 SIDT1 SIK3 SIM1 SIM2 SIRPB2 SIRPD SIX1 SKA1 SKIDA1 SLC12A1 SLC12A3 SLC15A1 SLC15A3 SLC16A1 SLC16A3 SLC16A4 SLC16A5 SLC17A9 SLC18B1 SLC1A3 SLC23A1 SLC25A28 SLC28A1 SLC2A12 SLC2A3 SLC2A5 SLC34A2 SLC37A2 SLC38A5 SLC43A3 SLC44A1 SLC44A4 SLC4A8 SLC6A16 SLC6A9 SLC7A7 SLC8A1 SLC8A2 SLCO2A1 SLCO3A1 SLCO4C1 SLCO5A1 SLFN11 SLFN12 SLFN12L SLFN13 SLFN5 SLIT2 SLIT3 SLITRK2 SLN SMAD7 SMAGP SMARCA5 SMCO2 SMG7 SMIM14 SMOC1 SMTNL1 SNAI1 SNAP25 SNX2 SNX6 SNX7 SOCS1 SOCS3 SOX11 SOX5 SOX9 SP100 SP110 SP140 SP140L SPATA13 SPATS2L SPHK1 SPMIP4 SPOCD1 SPOCK2 SPOCK3 SPRED3 SPRY1 SPSB1 SPTBN5 SPTLC2 SRGAP2 SRGN SRPX SSBP3 SSC5D SSTR2 ST14 STAP2 STARD4 STARD5 STAT1 STAT2 STAT3 STAT4 STAT6 STEAP1B STIMATE STING1 STOX1 STRA6 STRIP2 STX11 STX16 STX17 STYK1 SUCNR1 SUOX SUSD3 SV2A SYK SYNPO2 SYT1 SYT10 TAC1 TACSTD2 TAGLN TAL1 TAP1 TAP2 TAPBP TAPBPL TBC1D2 TBX15 TCAF2 TCF21 TCF4 TCF7L2 TCIRG1 TDRD7 TEAD2 TEAD4 TENT5A TENT5C TESK2 TET2 TFAP2A TFAP2B TFAP2C TFPI2 TGFB1I1 TGFBI TGIF2 TGM2 THBS1 THEMIS2 THSD1 THTPA THY1 TICAM1 TIMP3 TINF2 TIPE3 TJP1 TK1 TLCD2 TLDC2 TLE4 TLK2 TLL2 TLR1 TLR2 TLR3 TLR4 TM4SF4 TMEM106A TMEM123 TMEM140 TMEM154 TMEM200B TMEM220 TMEM229B TMEM268 TMEM47 TMEM62 TMEM92 TMPRSS2 TMPRSS3 TMSB15B TMTC1 TMX1 TNFRSF10C TNFSF10 TNFSF13 TNFSF13B TNFSF15 TNFSF18 TNS4 TOX TOX3 TPM4 TRADD TRAFD1 TRANK1 TREX1 TRHR TRIB2 TRIL TRIM14 TRIM21 TRIM22 TRIM25 TRIM26 TRIM31 TRIM5 TRIM56 TRIM69 TRO TRPA1 TRPC3 TRPM6 TRPV2 TSKU TSPAN2 TSPAN5 TSPO TTC38 TTC39B TTLL6 TWIST2 TXLNB TYMP UBA7 UBALD2 UBD UBE2C UBE2L6 UBE2QL1 UBFD1 UBQLNL UCN2 UFSP1 UGT2B11 UGT3A2 UNC5C UNC5D UNC93B1 UPK1B USF1 USP11 USP15 USP18 USP25 USP28 USP42 USP44 UTRN VAMP5 VANGL1 VEGFC VEZF1 VGLL3 VNN2 VSIG10L VWA3B WARS1 WNK4 WNT10A WT1 XAF1 XKR4 XRN1 YEATS2 ZBP1 ZBTB33 ZBTB42 ZC3HAV1 ZCCHC2 ZDHHC14 ZFPM2 ZFYVE26 ZMYND15 ZNF107 ZNF114 ZNF217 ZNF22 ZNF273 ZNF296 ZNF385D ZNF618 ZNF620 ZNF660 ZNF710 ZNF711 ZNF804A ZNF853 ZNFX1 ZSWIM6
